Paper: PMC7062375
Source: Rummagene, which extracts columns of genes from supplementary tables. Genes are given as human symbols even where the study used another organism, and not in the table's order.

Column: v1.xml-Tab_2-Target_Reaction
Genes (11): C6 C5 UBA7 MAB21L3 C2 C7 C3 ACKR2 CENPX DIO2 C4A
